Gene lists read by software from the paper's tables and supplementary files (Rummagene). Names were converted to human gene symbols, whatever the organism studied; row order is not kept.

Genes (7): MAB21L3 DIO2 USE1 DIO3 CENPX ACKR2 UBA7
Column: fpsyg-05-01153.nxml--D
Caption: meta-analysis by Wanous et al., 1997. Further, a recent study by Gogol et al. (**2**)  Study 2—items on the characteristics of domains—traitD1D2D3D4D5D6D7D8D9D10D11D12D13

Paper: PMC4204457
